Paper: PMC9178119
Source: Rummagene, which extracts columns of genes from supplementary tables. Genes are given as human symbols even where the study used another organism, and not in the table's order.

Column: Table_1.xlsx-Sheet1-Supplementary_Table_S1_The_gene_list_of_the_targeted_NGS_panel_used_in_this_case_report
Caption: by the capture-based hybrid next-generation sequencing (NGS, GeneseeqPrime™) targeting 425 cancer-related genes ( **Supplementary Table S1**)  Click here for additional data file
Genes (416): ZNF217 CTCF ERCC5 AR RAD51B CDH1 SPRY4 RECQL4 SF3B1 MET BRAF B2M ATRX PALB2 CYP2A13 TERT POT1 TP53 NOTCH3 IKBKE QKI CRKL PRSS3 LZTR1 SRY HNF1B MSH2 CYP19A1 YAP1 CDKN1A PTPN13 INPP4B BUB1B ERBB3 HSD3B1 SOX1 TNFSF11 KMT2D GATA2 TSC2 AKT3 GRM3 MYC WT1 BARD1 ATF1 PTEN APC RAC3 LYN FGFR1 TUBB4B KDM6A SDC4 IDH1 XPC ARID1B CYP2A7 GSTM4 CCNE1 HNF1A CBLB FANCD2 SUFU ADGRB3 SMAD2 ARID5B NQO1 CDK8 MYCN CCND1 PIK3R2 KIF5B TNFRSF19 EWSR1 PRSS1 ESR1 ETV6 FGFR4 AURKB CCN6 IRF2 PHOX2B BAP1 CREBBP EML4 POLD3 SOS1 MRE11 MPL CEBPA CHEK1 ABCC2 JUN MEF2B BIRC3 FRG1 BMPR1A SDHC NFKBIA RAF1 GSTM1 NTRK3 ADH1A PDK1 ERBB4 RARG FOXP1 TAP1 PRKACA FANCE PTCH1 RNF43 GSTM5 FGF19 SOX2 MDM2 BRCA2 DLL3 NKX2-4 SOX14 BCR ERCC1 GATA1 PDCD1LG2 CUL3 FLT3 HDAC9 CDK6 DICER1 EP300 TOP2A CDKN2A PPARD EPHA2 CDC73 TUBB6 PIK3CA RASGEF1A PRDM1 PDGFRB JAK1 RAD50 ASXL1 PBRM1 KEAP1 BCL2L11 IGF2 MYH9 AKT2 BTK RAD54L NTRK2 SDHA PAK3 STT3A EPAS1 NOTCH2 PTPN11 MYD88 FLT1 EZH2 RARA GATA6 FLCN DENND1A SDHD BAK1 DAXX SDHB SETD2 ATM PRKN FGFR3 RAC1 TMPRSS2 ADH1C FANCM ATR ETV1 TUBB3 FANCG NBN NKX2-1 CHD4 BCL2 RAD51D DHFR FOXA1 CSF1R ALDH2 SOX21 VEGFA SLC34A2 VHL NRG1 PKHD1 MTOR TEK JAK3 FANCC SMAD7 KDM5A DDR2 NSD1 KITLG JARID2 KIT CTNNB1 CYP2A6 CDA MAP4K3 CUX1 TP63 KDR ARAF LHCGR CEP57 CD74 GRM8 NF1 ROS1 CDKN2B PRKCI KMT2C TNFRSF11A ALK HDAC2 RICTOR ERCC2 EPCAM TUBB4A SLC7A8 ADH1B AFDN EPHA5 MCL1 CDK12 PRF1 NRAS TSC1 GSTT1 CDKN1B DUSP2 POLD1 CBL PIK3C3 MAP3K4 PDGFRA CHEK2 PTK2 MLLT1 CYP3A5 THADA CYLD HGF KLLN PMS2 MGMT MAP2K2 MTHFR GNAS TGFBR2 EGFR PDCD1 SRC BTG2 FH PIK3R1 MLH1 ARID1A SMAD4 AURKA RHOA MDM4 BRCA1 PRKACG CTLA4 LRP1B MLLT3 PTPRD ATIC RET FANCI NFE2L2 PDE11A NCOR1 TAP2 EXT1 PAX5 IFNG ZNF703 MSH6 RUNX1 PGR GSTP1 FAT1 ERCC3 MAP2K4 HLA-A SMO DPYD NTRK1 SGK1 MEN1 WRN VAMP2 SMARCB1 TNFAIP3 AMER1 DNMT3A TOP1 STAG2 FBXW7 AIP BRD4 SMAD3 MED12 CYP2D6 FANCF IKZF1 RELN CDK4 TMEM127 BAD TNFRSF14 ARID2 PMS1 STMN1 SMARCA4 POLE NPM1 POLH PLAG1 ASCL4 BAX CD274 AXIN2 PALLD ABCB1 ETV4 IFNGR1 PRKDC RAD51C CDKN1C RAD51 CDK10 GATA4 PRKAR1A XPA KIF1B CASP8 MAP3K1 STK11 GNAQ ABCB4 PARP1 FGFR2 RB1 IGF1R CDKN2C FLT4 FANCL NOTCH1 NF2 KMT2A HRAS WAS UGT1A1 STAT3 U2AF1 ERBIN PPP2R1A KRAS BRIP1 PLK1 MYCL MITF XRCC1 MAX SPOP EPHA3 AXL SLC3A2 SBDS TTF1 ERCC4 MUTYH CXCR4 TEKT4 SETBP1 NAT1 EXT2 KMT2B TPMT RRM1 IDH2 GNA11 TET2 JAK2 PARP2 TSHR GATA3 IL7R RUNX1T1 MLH3 LMO1 EPHB2 MECOM BLM TYMS RPTOR GRIN2A FANCA ZNF2 AKT1
